Paper: PMC9060844
Gene lists read by software from the paper's tables and supplementary files (Rummagene). Names were converted to human gene symbols, whatever the organism studied; row order is not kept.

Column: 13073_2022_1049_MOESM1_ESM.xlsx-Table_S2-Unnamed_7
Caption: autoimmune disease; diabetes; hypertension; or steroid usage. Clinical characteristics are listed in Additional file **1**  Additional file 1: Table S1. Sample information. Table S2. Lymphocyte cluster marker genes. Table S3. Bulk RNA-seq DEseq normalization data in Fig. 1C. Table S4. NK1 vs NK2 DEGs in Fig. 1D. Table S5. NK1 vs NK2 GO term in Fig. 1H. Table S6. NK cell subsets marker genes in Fig. 2D. Table S7. Gene-sets of CD56bright NK cell signature genes and CD56dim NK cell signature genes. Table S8. Top50 age-related genes in Fig. 3F. Table S9. DEGs in NK2.1, NK2.2, and NK2.3 cells (Elderly vs Young). Table S10. GO term in NK2.1, NK2.2, and NK2.3 cells (Elderly vs Young). Table S11. COVID-19 patient information in Fig. 6A. Table S12. GO term of upregulated genes (Elderly COVID-19 patients vs elderly healthy controls) in Fig. 6G. Table S13. Interferon alpha/beta signaling genes
Genes (175): ADGRG1, AIF1, ANXA1, AQP3, ARL4C, BANK1, BIRC3, C12orf75, CALHM6, CCL4, CCL5, CCR7, CD2, CD22, CD247, CD37, CD3D, CD3E, CD3G, CD63, CD69, CD7, CD74, CD79A, CD79B, CD8A, CD8B, CD99, CLIC3, CMC1, CORO1B, COTL1, CRIP1, CST7, CTSW, CXCR4, CYBA, DUSP1, DUSP2, EAF2, EEF1B2, EFHD2, EIF3E, FCER1G, FCER2, FCGR3A, FGFBP2, FLNA, FOS, FXYD5, FYB1, GNLY, GPR183, GSTK1, GZMA, GZMB, GZMH, GZMK, GZMM, HCST, HLA-DMA, HLA-DMB, HLA-DPA1, HLA-DPB1, HLA-DQA1, HLA-DQA2, HLA-DQB1, HLA-DRA, HLA-DRB1, HOPX, HVCN1, ID2, IFITM2, IGFBP7, IGLL5, IL2RB, IL32, IL4R, IL7R, INPP4B, ITGB1, JAK1, JCHAIN, JUN, JUNB, KLRB1, KLRC1, KLRC2, KLRD1, KLRF1, KLRG1, LDHB, LEF1, LGALS1, LTB, LY86, LYAR, MAL, MARCKS, MEF2C, METRNL, MS4A1, MYOM2, NCF1, NCR3, NELL2, NKG7, NOSIP, NPM1, NUCB2, PAG1, PBXIP1, PHACTR2, PIK3R1, PLAC8, PLEK, PLP2, PLPP5, POU2F2, PPP2R5C, PRF1, PTGDS, RALGPS2, RCAN3, RGS10, RORA, RPL10A, RPL11, RPL13, RPL21, RPL22, RPL23, RPL30, RPL32, RPL34, RPL35A, RPL36A, RPL7, RPL9, RPS12, RPS13, RPS14, RPS21, RPS25, RPS28, RPS3A, RPS4Y1, RPS5, RPS6, RPS8, S100A10, S100A11, S100A4, S100A6, S100B, SH3BGRL3, SOCS3, SPOCK2, SPON2, SRGN, SWAP70, TCF4, TCF7, TCL1A, TIMP1, TNFAIP3, TPT1, TRADD, TTC39C, TYROBP, VIM, VPREB3, YBX3, ZEB2, ZFP36L2

Column: 13073_2022_1049_MOESM1_ESM.xlsx-Table_S4-Table_S4_NK1_vs_NK2_DEGs_in_Fig_1D
Genes (70): AKR1C3, ANXA2, C1orf162, CCL5, CD160, CD2, CD3D, CD3E, CD3G, CD52, CD7, CD74, CEBPD, CEMIP2, CHST2, CLIC3, CRIP1, CXXC5, DDIT4, EIF3G, FCER1G, GSN, GZMH, HLA-DPA1, HLA-DPB1, HLA-DQA1, HLA-DQA2, HLA-DRA, HLA-DRB1, HSH2D, IFITM3, IFNG, IFNGR1, IGFBP7, IL18RAP, IL2RB, IL32, IRS2, ITGB1, JAK1, KLF6, KLRB1, KLRC1, KLRC2, LAG3, LGALS1, MAP3K8, MATK, METRNL, MYOM2, PLAC8, PTGDS, PTMS, S100A10, S100A4, S100A6, SH2D1B, SH3BGRL3, SPON2, SRGN, SYNGR1, TIGIT, TLE1, TMIGD2, TXK, TXNIP, VIM, XCL2, ZBTB16, ZFP36

Column: 13073_2022_1049_MOESM1_ESM.xlsx-Table_S6-Unnamed_7
Genes (137): AKR1C3, ANXA1, ANXA5, C1orf162, CCL3, CCL4, CCL5, CD160, CD2, CD320, CD3D, CD3E, CD3G, CD44, CD52, CD7, CD74, CD8A, CEBPD, CEMIP2, CES1, CHST2, CLIC3, CMC1, COL6A2, COTL1, CRIP1, CST7, CX3CR1, CXCR4, CXXC5, DDIT4, DDX17, DUSP1, DUSP2, EIF2AK2, FCER1G, FGFBP2, FOS, FUS, GGA1, GIMAP4, GIMAP7, GNLY, GZMH, GZMK, HBA1, HLA-B, HLA-DPA1, HLA-DPB1, HLA-DQA1, HLA-DQA2, HLA-DRA, HLA-DRB1, IER2, IFI44L, IFI6, IFITM3, IFNG, IGFBP7, IKZF2, IL2RB, IL32, IL7R, IRS2, ISG15, ITGB1, JAK1, JUN, JUNB, KIR3DL2, KLF6, KLRB1, KLRC1, KLRC2, LAIR2, LGALS1, LTB, MAP3K8, METRNL, MX1, MYOM2, NFKBIA, PATL2, PIK3R1, PLAC8, PLEK, POLR2A, PRF1, PRSS57, PTGDS, PTMS, PTPN12, RPL10A, RPL3, RPLP0, RPLP1, RPS12, RPS15A, RPS18, RPS19, RPS2, RPS23, RPS24, RPS26, RPS29, RPS3, RPS4Y1, S100A10, S100A4, S100A6, SELL, SH2D1B, SH3BGRL3, SPOCK2, SPON2, SYNGR1, TCF25, TCF7, TGFBR3, TIGIT, TKTL1, TLE4, TMIGD2, TPT1, TSC22D3, TUBA1B, TUBA4A, UBC, VIM, XAF1, XCL1, XCL2, ZBTB38, ZEB2, ZFP36L2, ZNF683

Column: 13073_2022_1049_MOESM1_ESM.xlsx-Table_S7-Table_S7_Gene-sets_of_CD56bright_NK_cell_signature_genes_and_CD56dim_NK_cell_signature_genes
Genes (75): ABLIM1, ACSL6, ARID1B, BASP1, BAZ2B, BEX2, BEX3, BMP2, CD44, CD55, CD83, CHD2, CHKA, CHPT1, COTL1, CXCR5, DAPP1, DLL1, DOK4, EBF1, ELL2, EML4, ESYT2, GAB1, GNAQ, GPR183, GZMK, HABP4, HGS, HLA-DMB, HOXA7, HOXA9, HSPA13, IGK, IL7R, ILDR2, IPO7, JAM3, KLHDC9, KSR1, LSR, LTB, MAFG, MS4A1, NRIP1, NSUN6, PAX5, PPP1R9B, RASGRP3, RASSF2, RB1CC1, RGS10, RRAD, RUBCNL, SCML1, SCML2, SEC14L1, SGK1, SOCS5, STYK1, SYPL1, TBC1D15, TCF4, TIMP2, TMED8, TMEM14C, TNFRSF11A, TNFSF11, TOX2, TRAF4, WDFY2, XCL1, XCL2, ZNF627, ZNF740

Column: 13073_2022_1049_MOESM1_ESM.xlsx-Table_S7-Unnamed_1
Genes (31): AGA, AKR1C3, ANXA4, B3GAT1, BPGM, C1orf21, C2CD2L, CASP1, CCL5, CDADC1, CTSC, CX3CR1, DBI, DOCK11, ENPP4, FAM53B, GLRX, HIPK2, ITK, JAZF1, MAF, NAXD, NME8, PALLD, RASSF4, RHOBTB3, S1PR5, SCARB2, TM9SF4, TMEM273, ZNF540

Column: 13073_2022_1049_MOESM1_ESM.xlsx-Table_S8-Unnamed_5
Genes (1467): AARS1, ABCA6, ABCB1, ABCC3, ABCE1, ABCF1, ABCF2, ABHD16A, ABHD3, ABHD5, ABI3, ABLIM1, ABR, ABTB3, ACAA2, ACADM, ACADVL, ACKR3, ACOT9, ACSL1, ACTA2, ACTN4, ACVR2A, ADAM17, ADAMTSL4, ADAP2, ADAR, ADCY9, ADGRG1, ADGRG3, ADGRG5, ADGRL1, ADHFE1, ADK, ADORA2A, ADPRM, ADRB2, ADSL, AFF3, AFG3L2, AGAP1, AGFG1, AGMAT, AGO4, AGPAT2, AGPAT3, AGPAT4, AGPAT5, AHCY, AHNAK, AHSA1, AIRIM, AK5, AKAP13, AKAP7, AKIRIN2, AKR1B1, AKR1C3, AKTIP, ALG13, ALG8, ALKBH2, ALOX5AP, ANAPC1, ANAPC16, ANG, ANKRD13A, ANKRD22, ANKRD46, ANKS1A, ANP32B, ANTXR2, ANXA1, ANXA2, ANXA2R, ANXA4, ANXA5, AOAH, APBA2, APEX1, APH1B, APLP2, APMAP, APOBEC3C, APOBEC3G, APOBEC3H, APRT, ARF3, ARG1, ARHGAP15, ARHGAP19, ARHGAP24, ARHGAP26, ARHGAP32, ARHGEF18, ARHGEF40, ARMCX2, ARRB1, ARSG, ASCL2, ASGR2, ATAD1, ATF3, ATF7IP2, ATG7, ATIC, ATL3, ATM, ATOSB, ATP1B3, ATP2B4, ATP5MC1, ATP5MC2, ATP5MG, ATP6V0E2, ATXN1, AUTS2, AXIN2, B3GALT2, B3GAT1, B4GALT5, BACH2, BAG3, BANK1, BATF, BCAS4, BCCIP, BCKDHB, BCL11A, BCL11B, BCL6, BCL9, BCS1L, BEX2, BHLHE40, BIN1, BIVM, BLK, BLMH, BLOC1S1, BMS1, BMX, BNC2, BNIP3, BOD1, BPI, BRIX1, BTLA, BTN3A1, BYSL, BZW2, C12orf57, C12orf75, C1QBP, C1QTNF6, C1orf162, C1orf21, C1orf216, C3AR1, C3orf62, CACNA2D2, CACYBP, CALCOCO1, CALML4, CAMK4, CAPN2, CAPNS1, CAST, CBLL1, CBY1, CCDC170, CCDC34, CCDC50, CCDC57, CCL5, CCNB1IP1, CCNC, CCR2, CCR6, CCR7, CCR9, CCT2, CCT3, CCT4, CCT6A, CCT7, CCT8, CD151, CD163, CD19, CD22, CD244, CD248, CD27, CD28, CD300C, CD37, CD3D, CD3E, CD5, CD58, CD63, CD7, CD70, CD72, CD79A, CD79B, CD84, CD86, CD8B, CD96, CDC14B, CDC16, CDC42EP4, CDCA7L, CDK14, CDK4, CDK6, CDKN1A, CDKN1C, CEBPA, CELA1, CEP135, CEP41, CEP83, CEPT1, CERS6, CFAP410, CFAP68, CFH, CFLAR, CHCHD10, CHI3L2, CHMP7, CHN1, CHORDC1, CIAPIN1, CKAP4, CLDND2, CLEC2D, CLEC4E, CLIC1, CLNS1A, CLPP, CLSTN3, CMKLR1, CMSS1, CMTM3, CMTM8, CNN3, CNOT7, COBLL1, COLGALT2, COLQ, CPA5, CPEB3, CPM, CPNE8, CPQ, CPT1A, CR2, CREB3L2, CRELD1, CRIP1, CRISPLD2, CRLF3, CSF1R, CSNK2A2, CSRP1, CST7, CSTF3, CTNNA1, CTPS1, CTPS2, CTSC, CTSD, CTSG, CTSL, CTSW, CUTA, CX3CR1, CXCL16, CXCR5, CXCR6, CXXC5, CYB561, CYB561A3, CYB5A, CYBB, CYCS, CYFIP1, CYP1B1, CYP2E1, CYP2J2, CYP4F22, CYSTM1, DAAM2, DAP3, DBP, DCAF4, DCK, DCXR, DDX1, DDX10, DDX18, DDX21, DDX31, DDX47, DDX55, DEDD, DEFA4, DENND11, DENND1A, DENND2D, DENR, DGKA, DGKG, DHPS, DHRS9, DHX15, DIAPH1, DIMT1, DKC1, DLGAP4, DMAC1, DMXL2, DNAJA3, DNASE1L3, DNMT1, DNMT3A, DNPH1, DOCK10, DOK2, DOLPP1, DPH2, DPH5, DPP4, DPPA4, DPYSL2, DRAXIN, DRC9, DSC1, DSC2, DUSP10, DUSP18, DUSP3, DUSP5, DYNLT1, DYRK2, DYSF, DZIP3, E2F2, E2F5, EBAG9, EBF1, EBP, EBPL, ECRG4, EDAR, EDARADD, EEF1AKMT1, EEF1B2, EEF2, EEIG1, EFHD1, EFHD2, EFNA1, EHD4, EI24, EIF2A, EIF2AK3, EIF2D, EIF2S3, EIF3D, EIF3E, EIF3G, EIF3H, EIF3L, EIF3M, EIF4A2, EIF4A3, EIF4B, EIF4EBP2, EIF4G3, ELF4, ELOVL4, ELOVL6, ELP2, EML4, EMP1, EMP3, ENDOD1, ENOSF1, ENPP4, ENTPD1, ENTR1, EOMES, EPB41L4A, EPG5, EPHA1, EPHA4, EPHX2, EPM2A, EPRS1, ERBB2, ERCC6L2, ERGIC1, ERGIC3, ESYT1, ETFDH, ETS1, ETV6, EVL, EWSR1, EXOSC2, EXOSC5, EXOSC8, F13A1, F2R, F5, FAM117B, FAM13A, FAM220A, FAM241B, FAM43A, FAM50B, FAM53B, FANCA, FAR2, FARSB, FASLG, FASTKD4, FBL, FBLN2, FBXL5, FBXO10, FBXO15, FBXO6, FCGBP, FCGR1A, FCGR2B, FCMR, FCRL6, FCRLA, FEZ1, FGF9, FGFBP2, FGL2, FGR, FHIP1B, FHOD1, FKBP11, FKBP4, FLNB, FLT3LG, FLVCR2, FOXD2, FOXJ3, FOXO1, FRMD3, FUCA2, FUT8, FXR1, GAB3, GABARAPL1, GAL3ST4, GALC, GALNT10, GAMT, GAR1, GARRE1, GART, GAS7, GBA1, GBP1, GBP5, GCNT1, GDE1, GDPD5, GEMIN4, GFI1, GIMAP5, GIMAP7, GK5, GLA, GLIPR2, GLMN, GNG2, GNG7, GNGT2, GNL3, GNLY, GNPTAB, GNS, GOLGA3, GOLM1, GORASP2, GP6, GPA33, GPATCH4, GPR137B, GPR141, GPR18, GPR68, GPX1, GPX7, GRAMD2B, GRAP, GRB10, GRPEL2, GRWD1, GSPT2, GSTO1, GTF3A, GTPBP3, GTPBP4, GUSB, GYG1, GYPE, GZMA, GZMB, GZMH, H3C10, HACD3, HADH, HAPLN3, HAVCR2, HDAC1, HDAC2, HDHD5, HEMK2, HERPUD2, HIBADH, HIC2, HIVEP2, HK3, HLA-B, HLA-DOA, HLA-DOB, HLA-E, HLTF, HMCES, HMGB2, HMGN1, HMOX1, HNMT, HNRNPA0, HNRNPD, HNRNPDL, HNRNPH1, HNRNPH3, HNRNPM, HOOK1, HP, HSD17B8, HSF2, HSP90AB1, HSP90B1, HSPA6, HSPA8, HSPA9, HSPD1, HSPE1, HSPH1, HVCN1, HYCC2, IARS1, ICAM4, ICE2, ICOS, ID2, ID3, IDH1, IDS, IFI30, IFIT3, IFNG, IFT38, IFT74, IGFBP3, IGFBP7, IGIP, IGLL1, IL10RA, IL10RB, IL12RB1, IL15, IL18BP, IL1R2, IL27RA, IL7R, ILF2, ILK, IMP3, IMPDH2, INPP5D, INPPL1, IPCEF1, IPO11, IPO4, IRAK3, IRF1, IRF8, IRF9, ITFG2, ITGA2B, ITGA6, ITGAL, ITGAM, ITGB1, ITK, ITM2A, ITM2C, ITPKB, ITPRIP, JAKMIP1, JCHAIN, KANSL2, KAT2A, KCNG1, KDM1A, KDSR, KIAA0319L, KIAA0586, KIF13B, KIF1B, KIF5C, KLF10, KLF11, KLF12, KLF4, KLF6, KLHL3, KLHL34, KLHL6, KLRB1, KLRD1, KLRF1, KRI1, KYNU, LAGE3, LAIR2, LAMP5, LAPTM4B, LARP1B, LARP4, LARS1, LARS2, LAT, LBH, LCK, LCLAT1, LCMT2, LDHB, LDLRAP1, LEF1, LEO1, LEPROTL1, LGALS1, LGALS3BP, LGALSL, LGMN, LGR6, LHFPL2, LIG1, LILRA5, LILRB1, LINGO2, LMNA, LOXL3, LPAR6, LPCAT1, LPGAT1, LPP, LRPPRC, LRRC8C, LRRFIP2, LRRN3, LSM2, LSM4, LSM5, LTA, LTB, LTBP3, LTV1, LUC7L, LUC7L3, LY9, LYPD2, LYRM4, MACROH2A2, MAD2L2, MAF, MAFB, MAGED1, MAGEE1, MAK16, MAL, MAML2, MAN1C1, MAP3K3, MAP3K4, MAP3K5, MAP3K7CL, MAPK1, MAPK14, MAPKAPK3, MARCHF1, MARCHF3, MARCO, MARS2, MATN2, MBOAT1, MBTPS1, MCCC1, MCEMP1, MCOLN2, MCUB, MEGF9, MEOX1, METAP2, METRNL, METTL1, METTL25, MFGE8, MFN2, MFNG, MGAM, MGLL, MGST3, MIF, MIS12, MMP28, MMP9, MOAP1, MORC2, MPHOSPH10, MPHOSPH9, MPO, MR1, MRI1, MRM3, MRPL24, MRPL3, MRPL35, MRPL45, MRPS18B, MRPS26, MRPS27, MRPS31, MRPS33, MRPS9, MRTO4, MS4A1, MS4A4A, MS4A6A, MSC, MSH2, MSH6, MT1A, MT1E, MTA3, MTERF3, MTHFD1L, MTR, MTRF1, MTRFR, MTSS1, MTUS1, MVP, MXRA7, MYC, MYD88, MYL6, MYOF, MZB1, MZF1, NAA16, NAA25, NACA, NACC2, NAGA, NAP1L1, NARS2, NAT10, NBEA, NBEAL2, NCAM1, NCBP2, NCEH1, NCR1, NDFIP1, NDST1, NEDD9, NELL2, NET1, NFKB1, NGDN, NGLY1, NIBAN2, NIBAN3, NIFK, NIN, NIPAL3, NKG7, NKRF, NLRC5, NLRP12, NLRP3, NME1, NME8, NMT2, NMUR1, NOA1, NOB1, NOC3L, NOD2, NOG, NOL11, NOL6, NOL8, NOLC1, NONO, NOP2, NOP53, NOP56, NOP58, NOSIP, NPAT, NPC1, NPC2, NPM3, NREP, NRG1, NRIP1, NRROS, NSG1, NSMCE1, NSUN2, NSUN5, NSUN6, NT5E, NUAK1, NUCB2, NUCLEOLIN, NUDT9, NUP107, NUP160, NUP62, NUP88, NXT1, OAS1, OASL, OBSCN, OCIAD1, OCIAD2, OGDH, OPN3, ORC5, ORM1, OSBPL10, OSBPL5, OXCT1, OXNAD1, P2RX1, P2RX5, P2RX7, P2RY10, PACSIN1, PADI4, PAFAH1B3, PAG1, PAICS, PAK1IP1, PALLD, PAM, PAPSS2, PAQR4, PAQR8, PARM1, PARP1, PARP14, PARP3, PARP8, PARP9, PASK, PCBD1, PCED1B, PCNX1, PCSK5, PDCD2L, PDCD4, PDCL3, PDE3B, PDE7A, PDE9A, PDGFD, PDGFRB, PDIA5, PDK4, PDZD4, PDZK1IP1, PEBP1, PFAS, PFKFB2, PFKFB4, PGD, PGRMC2, PHC2, PHF14, PHGDH, PHTF1, PIGN, PIGP, PIK3C2B, PIK3CG, PIK3IP1, PITPNC1, PJA1, PKIA, PLAAT3, PLAAT4, PLAC8, PLAG1, PLAUR, PLBD1, PLCB2, PLCG1, PLEK, PLEKHB1, PLEKHF1, PLIN2, PLOD1, PLOD3, PLPP5, PLXDC2, PMEPA1, PNN, PNOC, PNPLA6, PNPO, PODXL2, POLE3, POLG2, POLR1C, POLR1E, POLR3H, POLRMT, POU2AF1, PPA1, PPAN, PPAT, PPIL1, PPIL3, PPP1R3E, PPP2R2B, PPP2R5C, PPRC1, PPWD1, PRDM1, PRDM8, PRF1, PRIM1, PRKACB, PRKCA, PRKRA, PRMT1, PRMT3, PRMT6, PROS1, PRPF19, PRPSAP2, PRR5L, PRRG4, PRSS23, PRXL2A, PSAT1, PSIP1, PSMB9, PTGDR, PTGDS, PTGER2, PTK2B, PTP4A2, PTPN13, PTPN7, PTPRK, PTTG1, PUM3, PUS1, PUS7, PVRIG, PYHIN1, QPCT, QSOX1, QSOX2, QTRT1, RAB11FIP5, RAB24, RAB27A, RAB29, RAB31, RAB37, RABGGTB, RACK1, RAD54B, RALA, RALGDS, RAP1GAP2, RAP2A, RAPGEF6, RASGRP1, RASGRP2, RASGRP3, RASSF1, RASSF4, RBFA, RBL2, RBM11, RBM14, RBM17, RBM26, RBPJ, RCAN2, RCAN3, RCL1, RCN2, RDH14, REPS2, RETREG1, RETREG2, RGCC, RHOC, RIMOC1, RIOK1, RIOK2, RIPK2, RIPK3, RNASE2, RNF144A, RNMT, ROPN1L, RORC, RPAIN, RPAP2, RPF2, RPL11, RPL13, RPL17, RPL18, RPL19, RPL22, RPL27A, RPL28, RPL30, RPL35, RPL36, RPL4, RPL5, RPL8, RPLP0, RPP21, RPP40, RPS13, RPS14, RPS16, RPS18, RPS2, RPS20, RPS23, RPS29, RPS4X, RPS6, RPS6KA1, RPS6KB1, RPSA, RPSA2, RPUSD2, RPUSD4, RRAS, RRP15, RRP1B, RRS1, RSL1D1, RTL10, RUNX3, RUSF1, RUVBL1, RXYLT1, S100A10, S100A12, S100A8, S1PR5, SAAL1, SAE1, SALL2, SAMD9L, SARAF, SATB1, SCD, SCIMP, SCML1, SEH1L, SEL1L3, SELENOH, SEPHS1, SEPTIN1, SEPTIN6, SEPTIN9, SERBP1, SERINC5, SERPINB1, SERPINB6, SERPINB8, SERPINE2, SERPINF1, SERTAD2, SESN1, SESTD1, SET, SETBP1, SFTPD, SFXN2, SFXN4, SGPL1, SH2D1B, SH2D2A, SH2D3A, SH3BGRL3, SH3BP2, SH3BP5L, SH3PXD2A, SH3YL1, SHISAL2A, SHMT2, SIAH2, SIRPG, SIRT4, SLAIN1, SLAMF6, SLAMF7, SLC16A10, SLC1A7, SLC20A1, SLC22A15, SLC22A4, SLC25A15, SLC25A20, SLC26A6, SLC26A8, SLC27A3, SLC31A1, SLC31A2, SLC38A1, SLC38A11, SLC39A1, SLC49A4, SLC4A4, SLC75A1, SLC7A6, SLC7A7, SLC8B1, SLC9A9, SLCO3A1, SLCO4C1, SLFN11, SLFN13, SLITRK4, SMAD7, SMARCA1, SMARCAD1, SMARCC1, SMARCD3, SMCO4, SMDT1, SMIM11, SMIM14, SNRPF, SNRPN, SNTB2, SNU13, SNX11, SORCS3, SORT1, SOX13, SOX8, SPECC1L, SPIB, SPOCK2, SPON1, SPON2, SPPL2A, SPRY1, SPTBN1, SRBD1, SREBF1, SRFBP1, SRM, SRPK1, SRPRB, SRRM1, SRSF1, SRSF5, SRSF6, SSBP4, SSH1, ST13, ST6GAL1, ST6GALNAC6, STARD3NL, STAT1, STAT2, STAT3, STIP1, STK26, STMN1, STOM, STRBP, STX11, STX6, SUMF2, SUPT3H, SURF6, SUSD1, SUSD3, SYNE2, SYPL1, SYT11, TADA3, TAF4, TAGAP, TAGLN, TAP1, TARBP1, TASP1, TBC1D2, TBC1D31, TBC1D4, TBCB, TBXAS1, TC2N, TCEA2, TCEA3, TCERG1, TCF3, TCF4, TCF7, TCIRG1, TCL1A, TCN1, TCN2, TCTA, TCTN1, TCTN3, TDP1, TENT5A, TESPA1, TEX10, TFAM, TFB2M, TGDS, TGFBR2, TGFBR3, THAP11, THBS1, THEM6, THNSL1, THOC1, TIGD7, TIGIT, TIMD4, TIMM21, TIMM9, TIMP1, TIPARP, TK2, TLE2, TLN1, TLR10, TMBIM1, TMEM123, TMEM131L, TMEM156, TMEM204, TMEM209, TMEM220, TMEM230, TMEM243, TMEM255A, TMEM263, TMEM42, TMEM8B, TMEM97, TMTC1, TMX4, TNF, TNFAIP6, TNFAIP8, TNFRSF13B, TNFRSF17, TNFRSF1B, TNFRSF21, TNFRSF25, TNFSF13B, TNIP3, TOMM20, TOMM70, TOP1MT, TOP2B, TOX, TP53I11, TP53I3, TPM2, TPP2, TPST1, TPT1, TRA, TRA2B, TRAF3IP2, TRAF5, TRAFD1, TRAP1, TRAPPC6A, TRAT1, TRIB1, TRIB2, TRIM21, TRIM28, TRIM38, TRIM44, TRIM69, TRMT112, TRMT13, TRMT5, TSEN2, TSGA10, TSHZ2, TSPAN13, TSPAN17, TSPAN2, TSPAN3, TSPO, TSPYL2, TSPYL5, TSR1, TTC16, TTC27, TTC3, TTC38, TTC39B, TTLL3, TTYH3, TUT1, TUT4, TXK, TXNDC5, TYSND1, U2AF1L4, UBA52, UBAC1, UBAP2, UBASH3A, UBE2D2, UBE2F, UBE2G2, UBIAD1, UBR2, UBTF, UBXN1, UFM1, UPP1, UQCC1, URI1, USF1, USP11, USP13, USP3, USP4, USP44, USP47, UTP14A, UTP4, UXT, VAMP3, VAMP5, VARS1, VAV3, VCAN, VCL, VEGFB, VIM, VIPR1, VNN1, VOPP1, VPREB3, VPS33A, VPS51, VRK1, VSIG4, WARS1, WBP1L, WDFY2, WDR1, WDR12, WDR4, WDR59, WDR74, WDR75, WDR89, WIPI1, WRN, XPO4, YIPF1, YPEL1, YTHDC1, YTHDF1, ZBED5, ZBP1, ZBTB25, ZCCHC7, ZDHHC9, ZEB1, ZEB2, ZFAND1, ZMYND19, ZNF10, ZNF101, ZNF121, ZNF135, ZNF146, ZNF154, ZNF175, ZNF189, ZNF22, ZNF234, ZNF239, ZNF256, ZNF260, ZNF30, ZNF302, ZNF329, ZNF337, ZNF365, ZNF385A, ZNF428, ZNF439, ZNF470, ZNF480, ZNF529, ZNF544, ZNF548, ZNF550, ZNF567, ZNF573, ZNF581, ZNF671, ZNF683, ZNF706, ZNF721, ZNF800, ZNF827, ZNF830, ZNHIT6, ZRANB2, ZSCAN18, ZSWIM8, ZZZ3

Column: 13073_2022_1049_MOESM1_ESM.xlsx-Table_S9-Table_S9_DEGs_in_NK2_1_cells_Elderly_vs_Young
Genes (69): AKNA, ALOX5AP, B2M, BIN1, BRD2, BST2, C1orf162, CCL4, CD3D, CEBPB, CXCR4, CYTIP, DDIT4, DDX3Y, DYNLL1, EIF2AK2, EMP3, FCER1G, FOS, FOSB, FUS, GNLY, GZMA, GZMB, GZMM, IFI44L, IFI6, IFRD1, IL32, IRF7, ISG15, JUN, JUNB, KLRC2, KLRG1, LAIR2, LBH, MAP3K8, MIDN, MT2A, MX1, MYOM2, NUFIP2, PIK3R1, PLAAT4, PLEK, POLR2A, PSME2, RPL36A, RPS21, RPS26, RPS4Y1, S100A11, SELL, SHISA5, SP100, SYTL3, TLE4, TNFAIP3, TSC22D3, TUBA1B, TUBB4B, TXK, TYMP, TYROBP, UBC, WSB1, XAF1, ZFP36

Column: 13073_2022_1049_MOESM1_ESM.xlsx-Table_S9-Table_S9_DEGs_in_NK2_2_cells_Elderly_vs_Young
Genes (55): ACTB, ADGRG1, ARL4C, BTG1, CD160, CD52, CD74, CEBPB, CREM, CXCR4, DDIT4, DDX3Y, DUSP2, FCER1G, FCGR3A, FOS, FOSB, FOSL2, FUS, GNLY, GZMM, HLA-DQA2, HLA-DRA, HLA-DRB1, HSP90AB1, IER2, IER5, IRF1, ITGB2, JUN, JUNB, JUND, KLRC2, KLRG1, LBH, MAP3K8, METRNL, MT2A, MYOM2, NFE2L2, NR4A2, NUFIP2, PIK3R1, PLAAT4, RPS21, RPS26, RPS4X, RPS4Y1, SELL, SON, TNFAIP3, TUBB4B, TYROBP, ZFP36, ZNF331

Column: 13073_2022_1049_MOESM1_ESM.xlsx-Table_S9-Table_S9_DEGs_in_NK2_3_cells_Elderly_vs_Young
Genes (53): ALOX5AP, ANXA1, APOBEC3G, CD2, CD3E, CD8A, CD8B, CDKN2D, CTSW, CX3CR1, CXCR4, DDIT4, DDX5, DENND2D, DUSP2, FUS, GADD45B, GIMAP4, GIMAP7, GLRX, GZMB, GZMH, HLA-B, HLA-C, IER2, IER5, IFITM1, IFITM3, IL32, IRF1, ISG20, JUN, JUNB, KLRB1, KLRC1, KLRC2, KLRD1, KLRG1, MT-ND4L, MT2A, MYOM2, NCR3, PRF1, PRSS57, RPS26, S100A11, SELL, SPOCK2, SYNGR1, TKTL1, TLE4, TNFAIP3, ZFP36L2

Column: 13073_2022_1049_MOESM1_ESM.xlsx-Table_S13-Table_S13_Interferon_alpha_beta_signaling_genes
Genes (201): AAAS, ABCE1, ADAR, ARIH1, B2M, BST2, CAMK2A, CAMK2B, CAMK2D, CAMK2G, CD44, CIITA, EGR1, EIF2AK2, EIF4A1, EIF4A2, EIF4A3, EIF4E, EIF4E2, EIF4E3, EIF4G1, EIF4G2, EIF4G3, FCGR1A, FLNA, FLNB, GBP1, GBP2, GBP3, GBP4, GBP5, GBP6, GBP7, HERC5, HFE, HLA-A, HLA-B, HLA-C, HLA-DPA1, HLA-DPB1, HLA-DQA1, HLA-DQA2, HLA-DQB1, HLA-DQB2, HLA-DRA, HLA-DRB1, HLA-DRB3, HLA-DRB4, HLA-DRB5, HLA-E, HLA-F, HLA-G, ICAM1, IFI27, IFI30, IFI35, IFI6, IFIT1, IFIT2, IFIT3, IFIT5, IFITM1, IFITM2, IFITM3, IFNA1, IFNA10, IFNA13, IFNA14, IFNA16, IFNA17, IFNA2, IFNA21, IFNA4, IFNA5, IFNA6, IFNA7, IFNA8, IFNAR1, IFNAR2, IFNB1, IFNG, IFNGR1, IFNGR2, IP6K2, IRF1, IRF2, IRF3, IRF4, IRF5, IRF6, IRF7, IRF8, IRF9, ISG15, ISG20, JAK1, JAK2, KPNA1, KPNA2, KPNA3, KPNA4, KPNA5, KPNA7, KPNB1, MAPK3, MID1, MT2A, MX1, MX2, NCAM1, NDC1, NEDD4, NUP107, NUP133, NUP153, NUP155, NUP160, NUP188, NUP205, NUP210, NUP214, NUP35, NUP37, NUP42, NUP43, NUP50, NUP54, NUP58, NUP62, NUP85, NUP88, NUP93, NUP98, OAS1, OAS2, OAS3, OASL, PDE12, PIAS1, PIN1, PLCG1, PML, POM121, POM121C, PPM1B, PRKCD, PSMB8, PTAFR, PTPN1, PTPN11, PTPN2, PTPN6, RAE1, RANBP2, RIGI, RNASEL, RPS27A, RSAD2, SAMHD1, SEC13, SEH1L, SOCS1, SOCS3, SP100, STAT1, STAT2, SUMO1, TPR, TRIM10, TRIM14, TRIM17, TRIM2, TRIM21, TRIM22, TRIM25, TRIM26, TRIM29, TRIM3, TRIM31, TRIM34, TRIM35, TRIM38, TRIM45, TRIM46, TRIM48, TRIM5, TRIM6, TRIM62, TRIM68, TRIM8, TYK2, UBA52, UBA7, UBB, UBC, UBE2E1, UBE2L6, UBE2N, USP18, VCAM1, XAF1
